Source: Rummagene, which extracts columns of genes from supplementary tables. Genes are given as human symbols even where the study used another organism, and not in the table's order.

Genes (5): DCC, DCX, QPCT, RUNX2, UBR5
Column: fendo-14-1245344.nxml-Table_3-Brantigan_score_right

Paper: PMC10801235
